Paper: PMC2211539
Source: Rummagene, which extracts columns of genes from supplementary tables. Genes are given as human symbols even where the study used another organism, and not in the table's order.

Column: pgen.0040011.st005.xls-human_data-Gene
Caption: H. sapiens Dataset(309 KB XLS)  Click here for additional data file
Genes (2208): IGF2R, VAV1, U2AF1, IL10, U2AF2, ARTN, FUBP1, CSF3, ING3, ADRA2A, GABARAP, LTF, FRAT1, CDK7, CETN2, NXT1, SIAH1, RGS18, RAB1A, NTMT1, DAO, FAHD1, ALDH1L1, PLEKHA4, DNAJB8, NFE2, PCCA, SUMF2, APCS, BRCA1, FSHR, TNFAIP6, CYGB, COL10A1, CALML3, MUC1, MYLK, AIF1, NCF4, CFL1, DNAJA3, FCAR, AIFM1, BCAT1, HBEGF, CTNNA1, CEACAM5, KDM1A, RAP1A, PPP5C, KCNH2, PKM, NEK2, MAPK8, CDC37, PDE8A, PIK3CG, PSPH, CPA4, CD40LG, BTC, NQO2, CRYGB, KIR2DL1, EPRS1, CARTPT, PTK6, NCOR2, STARD3, ARG2, PFKFB1, CPA2, SFTPB, COCH, RFX1, AXL, ITSN2, GALK1, PAH, EIF2AK2, MSN, FDFT1, VASP, YWHAZ, HCRT, MAP2K1, CASP2, FGD3, RNASE3, SERPINA1, STAT6, MT2A, HNF4G, NDUFA2, GHR, SUOX, CTTN, DEFB103B, DLG3, OPN1MW2, SNAP23, CYP2C9, ITGB7, CTSA, CDC25A, NRCAM, TRAF6, ANOS1, LCOR, C4BPA, MYC, HMGCR, SULT2B1, CCR5, E2F1, PLS3, MMP3, OSTF1, PHF24, SUMO3, PAK4, SSB, GUCA2A, ACAD8, UBE2I, HLA-DMA, PTPN6, IFNGR1, NELFE, THRA, POU2F2, ARSB, ARNT, CTSZ, DIRAS1, CXCL14, MEF2A, GSC, GLI1, SKP1, DPEP1, LGALS2, CACYBP, TNNI3, C11orf68, FGG, PKN1, CPB1, AMBP, IGFBP5, YY1, TGFB3, CXCL12, MAP3K5, RAPGEF5, S100B, PRMT3, PRPF40A, REN, SP100, SNAP25, MADCAM1, TYMS, HMGA1, ST18, AGAP2, IL6, DOCK9, STAC, UBA3, GATM, WIPF1, NGF, LAMTOR3, LCP2, HNRNPM, DUT, PEX5, CYCS, CD81, ZAP70, TCERG1, AK3, ISG15, MBL2, PDE1B, UPF1, DSP, PHYH, MED1, GUCY2D, FCN3, PGC, HMGCL, SELP, ARL5B, GBP1, HTATIP2, MC4R, HNRNPA1, LRPAP1, ASAP3, AGXT, ADAM17, CYP2C8, MECP2, P4HB, RXRA, ARHGDIB, TBCA, TNFRSF1A, ACP5, RPS3, ZFYVE9, ITGB4, CST7, THPO, TGFBR2, CST5, ARHGEF12, RRAS, CRYGD, MORF4L1, GALK2, ACAT1, TARBP2, TPP1, PPIC, SMAP2, UBE2D3, PDPK1, SORCS2, PTGR3, DNM1, ADH5, ITGAV, ESRRB, LEMD3, ALDOC, GSTZ1, DCDC2, ATP2B4, PFKFB3, GSK3B, ANXA5, NUDCD3, SFMBT2, BTK, PENK, HNRNPH2, PGR, PFN1, PPIB, ALPP, BTRC, PDHB, RHOA, LHB, CTSK, IMPA1, RAF1, RNF113B, CCS, PPIA, ALB, KCNC4, SMAD3, HS3ST3B1, SULT1C4, OPN1SW, REPS2, MME, ZSCAN16, DRD1, H2BC12, CRISP2, CD40, PSMD4, NFKB2, AKR1C1, TSG101, RORA, FABP5, COL5A2, FHIT, GSTA4, PCTP, CIRBP, HIF1A, VPS4B, TUBG1, MNDA, AAMDC, XRCC1, NMNAT3, RAB31, ARHGEF1, NPR3, COL6A3, NCOA1, TRIO, JAK2, CAND1, MAPRE3, ZNF174, CLK1, TRIM28, BCL6, CD46, PTK2, CCNH, STAC3, TNNT2, VHL, RBL1, AKR1C3, NR4A1, ITPKA, PYGL, HNRNPK, TAP1, UBASH3B, CNTN3, NPPA, PLA2G10, STAM2, IL22, TP63, CDKN3, SMAD2, NR1H4, THOP1, TNFSF10, BIRC5, SDC4, SHBG, WHRN, AKR7A3, PROC, CLPP, CXCL8, CSK, S100A12, RGS6, H2AZ1, ITGA2B, MST1, ANAPC10, ARHGDIA, GMDS, BRAF, SHMT2, DNAJB9, DFFA, ZHX1, FKBP8, DIMT1, PGAM1, NF1, GSKIP, PLEK, EIF4A1, ANXA1, FBP1, GRIN1, S100A4, REG1A, TRAPPC6B, RASA1, TRIP10, SYNJ2, MXD1, RAD51, DUSP22, FKBP1B, LIG1, LIG4, NUDT1, LGALS3, PRL, MDK, ERBB3, POLI, GALE, NEU2, ASIP, CREBBP, FABP6, PVR, BACH1, YAP1, RBKS, ABHD14B, ZHX2, POLK, GRB10, HNF4A, FGA, BTLA, CABIN1, CMA1, RAB9A, IGHMBP2, APRT, USF1, CCL24, PLSCR1, PIN4, EGFR, PTK2B, MID2, GLO1, CD1B, DLG4, ARHGEF11, WEE1, ADAM9, CASS4, TRADD, PDHX, DBNL, RERG, CD3D, CA12, OPN1LW, TCF3, IL1RAPL1, CCL1, PIM1, RLN2, CAPNS1, TBXA2R, SH3KBP1, CLEC4M, LDLR, CKMT2, XIAP, EIF1AX, TGFB1, TNK2, SLK, PPBP, NMB, LIN7B, RPLP2, CDK5, EDN1, BAD, HRAS, ME1, BCKDHB, CYB5R3, ACP1, PDE5A, SRY, IL12A, UBTD2, LARP4, AQP6, RBFOX2, FGF12, SUMF1, INSR, PRND, DDX6, IVL, KIF13B, UBB, CGB5, ATF2, IL3, UBE2L6, DCXR, KAT6A, DLAT, IAPP, LALBA, BRCA2, AFDN, SELPLG, CD28, HARS1, HIRA, UBE2U, FLNC, EREG, BAIAP2, RIDA, FAP, APEX1, RWDD2A, HPGD, ZCCHC17, DLG2, CD44, USP8, PEPD, PDHA1, PTH1R, SUB1, BANF1, THOC1, TIMM44, UBE2C, MACROH2A1, IL5RA, SEM1, CHD4, GJB1, AMT, ERBB4, LSS, DEFB1, MDM2, PRKCB, ITGAL, CRKL, FADD, ACADM, NUDT21, GIP, RAB18, HGFAC, PMS2, TOLLIP, ACAT2, CA1, CTDSP1, NR1I3, RAVER2, PTPN2, FKBP1A, RASSF8, ALAD, ARL1, SPR, PDE4D, VPS26A, CKS1B, PKNOX1, DUSP3, KMT5A, GMEB1, CTNNB1, CXCR1, TAF13, ESRRA, RBP7, NCAM2, CLIP3, XRCC6, IL1RN, CSF2RB, LHCGR, HERPUD1, ADK, TFPI, SMURF2, ADH1A, SYT13, HSPBP1, ARL8B, IMP3, USP5, SFTPD, CSF1, TLR10, MKI67, GZMM, OBSL1, SULT1B1, SPARC, CDKN2D, YWHAG, GTF2F2, PLCE1, CASP9, DMD, HPRT1, FOS, KIF11, DOK2, PLEKHA1, GCK, TMX1, TNFRSF4, PPIE, IRF2BPL, TGFBI, PLK1, DGCR8, SRP9, CALML5, HTRA2, TPH1, PIK3C2A, IFNAR2, AK5, MECR, CDC6, CDK6, PSMD10, EWSR1, POLB, SPDEF, DMPK, SPART, B4GALT1, BARX1, CD4, FTH1, SULT4A1, FANCF, OPRD1, NUP133, PDCD5, SULT2A1, GPHN, UBE4A, ZNF692, EPAS1, RBM41, PALS1, MAD2L1, IGFBP6, HSP90AB1, SWAP70, CTSD, FXR1, VCAM1, ST14, FCGR2A, TYRO3, PTPN3, THRB, VDR, CBX1, ECI1, CD69, GTF2IRD1, CDK2, TALDO1, BAZ1B, HGF, TF, GCG, DSCAML1, DHX30, ARHGAP25, MARK1, SRP14, BPI, YARS1, POLR2H, SIRT5, CA2, IGF1, PEBP1, ZBTB16, RGS2, SNU13, PDGFRB, SIRT2, ARFIP2, PRKG1, RUNX1T1, RAC2, CD80, LDHA, ICAM3, SLC2A1, S100P, MZF1, TP53BP1, ADH1B, COBLL1, CHGA, FLNB, NOS3, PMEL, APOA1, UBAC1, PRKD2, UBE2B, UTRN, EIF4A3, PKP1, F7, UBE2T, TP73, DLD, CPM, ETS1, MINDY4, PAX5, EIF5, ENOPH1, IDE, FLT3, IL15RA, ACTN4, FN1, PARN, CFH, TRIP6, TANK, NT5M, PRKAB2, HLA-E, PCBP2, TP53I3, USP7, PTPRF, WAS, UBE2E2, SRRM1, FNDC3A, CLIP2, HSPA1B, TRAF3, NCOA3, SUPT5H, UBE2V2, ARL8A, DNMBP, VIM, CFP, UBE2H, RPA3, EPO, CD74, ARL5A, RAB30, ARHGAP26, CLINT1, NAT1, ENO2, POLD3, FBN1, CASP1, TMPO, MAX, LY96, COTL1, MMP8, SH3GL2, CYP3A4, HMBOX1, HSD17B4, CAMTA1, SRSF1, PTPN5, AHSP, CD1D, TCN2, TLE1, GLRA1, RAB21, RAC1, IL2, TRAF2, MAGI2, HAMP, FYB1, TNNC1, NTRK3, LGALS13, CDK5R1, TGFA, PIAS1, SNRPD3, PDE6D, USH1C, AKAP13, CASP3, LGALS3BP, CD2BP2, MLN, CP, SENP2, PTPRB, SLAMF1, RANBP3, NPHP1, SHMT1, KIF1C, PLEKHA5, KDM4A, NEIL1, XCL1, DCX, CASP8, SST, THBS1, IL1R1, XPO1, POLR2F, COL20A1, ARG1, CBL, IL13, NCF1, TXN2, SRPK1, BRD2, ELANE, PTPRR, C1QB, CREG1, CRADD, NUTF2, BARD1, CD3E, KPNB1, KYAT1, CYLD, WRN, TLR1, NCS1, TGFB2, CRABP2, EIF4E, CRYGA, BCR, DGKD, YWHAB, CCKAR, CSTF2, TXN, SPEN, SF3A1, CD86, CKM, SNCA, PEDS1-UBE2V1, DUSP23, NUP98, PAIP1, UBXN7, LTA4H, GRB14, SUMO2, ERBIN, SCRIB, TSHR, PLAUR, S100A6, TPSAB1, NCK1, NOG, CD59, RND3, MVP, KIT, DLG5, NR1I2, GLIPR2, DAPK1, AGA, ODC1, TK1, SDK2, CEP350, IL4, PDE7A, AASDHPPT, MGMT, GLRX2, BDNF, ADAM33, NTF3, OGG1, MID1, FLT3LG, PIAS2, PYGM, SLA, CGA, AIRE, NTRK2, COL4A2, NTRK1, IL17F, OASL, MUTYH, CCL2, SPINK1, HNRNPC, RNF8, NCK2, UHRF2, WASF2, TOPBP1, RUVBL1, RIMS1, HNRNPU, PDE10A, PIK3R1, MKNK2, NOS2, FGF10, TP53BP2, NFYC, MIOX, SORBS3, RNASEL, RBMS2, PTPN14, GSN, CHD1, WT1, GALNT10, PXN, CST3, RRAD, CYTH1, ALDOA, F9, IDO1, GTF2F1, NGB, APAF1, AP2M1, FOXP2, APOE, MAPK10, ZC3H4, SENP8, GNLY, CCR2, PADI4, FGF1, IRF4, NIFK, ITGA2, ACTN2, CTH, UBE2N, CD300LF, DFFB, CR2, STK38, DEK, ALDH2, FGF9, TAF4, ADORA2A, VIPR1, TXNDC17, PTPRS, CIDEB, RCC1, NIP7, RAB27B, PTP4A3, KLK3, MAP3K2, CYBA, COL2A1, RNF144A, KIFC3, SQSTM1, MET, FRS2, NAE1, PSAP, S100A11, MAP1LC3B, IL2RB, LIMK2, SPEG, STX12, CAPN2, DOK5, PPIL1, ADGRE2, GZMA, TGM2, UCHL3, DEAF1, FES, SLC4A1, DCK, UBL5, PPIL2, APP, CHRM3, ZMYND10, PATJ, SRP54, HAGH, PMS1, SPOP, DHPS, PRDX5, RAB3D, S100A7, F10, AKR1C4, RFC5, PVALB, P2RY12, SMAP1, GUCA2B, ZFYVE27, HSD11B1, ICAM1, MAGEA1, PRKCD, ZNHIT2, PTP4A1, ITGAX, EPN1, MICAL1, SERPINA5, TBX3, ETFA, IL1A, CLEC3B, CDC25B, SCO1, PARK7, EMSY, HPGDS, BCHE, ANXA6, FHL5, TGIF2LX, SNRPB2, TBP, SULT1C3, C1QBP, PTGES3, CMPK1, NR3C1, PHB1, SYTL4, PF4, LIF, RXRB, CDA, S100A9, MTOR, NEO1, CCL7, TERF2IP, FLI1, STAP1, CALCA, SMN1, KIRREL3, CD2, AR, ABLIM2, PSIP1, FOXO4, RTF1, CTSS, CAP1, SUGP2, ATAD2B, RANGAP1, SMG6, NMT1, RBPJ, NCF2, CNP, DAPP1, CD55, AZGP1, IL10RA, UROD, RNF38, NFYB, UBE2M, UBASH3A, AKR7A2, MASP2, SF3B4, ZNF24, ATG4B, CD209, GYPA, PCOLCE, COMTD1, CXCL11, E2F2, NCR1, CSTA, NFATC1, TFRC, RILP, SPTA1, GP1BA, CKS2, FCGR2B, BLVRB, UBE2E1, EIF3K, MATK, NPY, CD247, F13A1, TERT, MAPK8IP1, LGALS7B, NNT, TREM1, FAF1, CLC, FASN, LIG3, PTGIS, MT3, SASH1, RGS16, NR1H2, RAB5A, CSNK1G2, PDE4B, CCL8, TXNDC12, TRAPPC3, AGRP, FAS, EPHB2, MDC1, CBFB, CASC3, TXNL4A, CDC42, AKAP5, RUVBL2, NUB1, ACHE, NF2, PPWD1, MDH2, CUL1, OSM, FEN1, EPS8L2, HOXB1, UBL7, CRK, PIN1, MBD1, ARAP2, GGA3, CPOX, GMNN, FCGR3B, SF1, CCL20, CELF1, SNRPA, IL19, PDE3B, BPGM, NBEA, UBE2G1, PRTN3, MMP16, ETFB, FHL3, REST, ELAVL4, TGM3, OGT, BACE1, TOM1, PROCR, LRRC4, NR5A1, RRAS2, CAT, PTEN, NEIL2, DNAJC12, ALDOB, TARDBP, IGF1R, SAT2, KLK1, CBLB, FNTA, SERPINB5, RGS3, NSFL1C, CEL, DDB1, PLA2G2A, CTCF, CAPN9, STIP1, C5, DYNLL1, PDE7B, GTF2E1, DR1, HEXB, PDE2A, ATIC, CYP17A1, NOVA1, SULT1C2, ITPKC, CCL26, PDIA6, SHC1, TULP1, CLIP1, IL12B, FGFR4, AK1, RBMS1, GSS, SORD, EEF1A1, GEMIN7, CIB1, PLAU, MIS18BP1, ZMYM5, SYT4, HBA1, ACOT13, DUSP2, TDRD3, FSHB, CACNA1C, CACNB4, PNPO, MPG, ARHGEF7, ATOX1, AIMP1, GCH1, NCBP2, UBE2S, PARP1, RND1, A1CF, TFDP1, PPIF, PI3, LMNA, TNFSF13B, TNFRSF10B, ARID5B, PPARG, TTR, NUDT9, RCOR1, NFKBIA, FMR1, GTF2A2, NME3, RNASE1, VCL, DNAJB1, TLR2, KCNIP1, OPRK1, FLT1, ITK, RBX1, TIMM10, ZFY, PTH, PECR, GRB7, NDUFAB1, PPARA, SULT1E1, CSF2, ITPA, ARSA, IL1B, GHRL, ABLIM3, B3GAT1, GMPR, DNTT, PML, SERPINB2, MMP14, KDR, PRLR, OXSM, PRG2, MAP3K3, ZRANB2, TFF3, ACE, SREBF2, ARF4, CCNE1, ABCC1, SCP2, KYNU, TIMP2, MAPRE1, BCL2L2, NID1, MAD1L1, PTPN13, CD8A, IL7, SF3B6, CENPB, TAB1, B2M, PDZRN3, NCOA5, RGS10, RET, DBT, GC, BID, CCL17, TSFM, CR1, GAS6, IQGAP1, CUTA, LCN2, SRF, COL18A1, UBQLN3, NR4A2, SPTBN1, NOVA2, ITGB2, LILRB2, MMP13, CADPS, ERI1, GCA, SOD1, FABP4, TNFRSF14, IGFBP4, TLR5, EPHA2, TPMT, GAPDH, KLF11, LDHB, HMOX1, CD58, SPTBN2, SOS1, DNAJC1, PROS1, ADM, VPS36, CYTH2, CNN1, ROBO2, TASP1, KCNAB2, PYCARD, PIGR, SARNP, SNRPD1, PCBP1, ALCAM, EPB41, PPP3CA, TNPO1, RBBP6, NMNAT1, CHRM2, PRSS3, LPXN, POU2AF1, SMAD4, KEAP1, LIN28A, CHIT1, FBL, SACS, EIF4EBP1, SULT1A1, OSBPL8, TLR3, TPSB2, SRPRA, DIABLO, BCL2, CYP27A1, SATB2, SMAD7, LCN1, MAGEA4, ITGB1, FHL2, SMAD1, NR3C2, ZNF292, RHOB, MMP1, PTPRC, TNFRSF8, GPN1, CAPG, POT1, HK1, NUCB1, SMG5, FABP2, PAIP2, TPX2, GALNT2, ACP3, AZU1, DMTN, SAT1, CTSV, MMP10, PLEK2, TDP1, PTBP2, HIF1AN, GGA1, LYZ, PDGFB, FASLG, HSH2D, FLNA, PASK, ZFP36L1, PLCG1, IRS1, RGS7, GNPDA1, GSTP1, BCL9, APOH, YWHAH, TAF11, CTAG2, IFNG, UPF2, KAT2B, TRIM32, SH3BGRL2, ABL1, CBS, UBAP1, CD1A, SH3BP2, SNRPB, ERCC1, THBS2, FCGRT, PPP2R1A, TXNL4B, HLA-DRB1, ARHGAP1, EXOSC10, ATP7A, PRKCQ, CAB39, PRPF4, GLRX, RGS1, CTBP1, DRD2, PIM2, RARB, SNRPD2, MYBPC1, PAK5, KLKB1, RAB11B, PCK1, LXN, APC, GTF2E2, UBR5, SEMA4D, DAPK2, SSBP1, PTPN1, GSTA3, TTPA, PPP1CC, MAN1B1, PRNP, INHBA, CA3, CDH1, PRMT2, SNX5, IL6R, AKT1, RNASE2, EHMT1, GLA, MAPK1, FGF19, PDE9A, VSIG4, TCF7L2, IL18, CCDC91, ARHGEF16, TIAL1, HGD, AK2, GOLGA4, R3HDM2, XPC, SPINT1, SUFU, RAP1GAP, RAB6A, RBP5, BHMT, POLR2D, RAD52, FGFR1, USP19, SOCS4, B3GAT3, NR0B2, ASGR1, SFN, PON1, BAG4, SRP19, GBA1, CTSE, REG3A, ADSS1, CDY2A, GZMK, DUSP6, SORBS1, OTC, TNFRSF17, TRIM29, RUNX1, ITCH, BCAT2, TAC1, E2F4, CTSL, LTBR, DBI, DGUOK, TARS1, ELOB, ALKBH3, GLUD1, HBZ, JUN, MYH7, MAOB, MAEL, ETF1, PITX2, APOC1, XRCC4, SETD7, NCR2, CFD, ZBTB43, AHCY, KAT2A, SUMO1, DEFB4B, LDLRAP1, IMPA2, PDIA3, TXNL1, ANXA3, METAP1, PDK3, TAC3, CTLA4, DMC1, NFAT5, C1S, BEX3, IMPDH1, PTGR1, HNMT, NFATC2, ABHD14A-ACY1, TFPI2, UCHL1, ZBTB21, QDPR, FABP7, STAT1, LIPF, SETD2, SREBF1, LEP, WWP1, LDB3, RP2, C8G, TCAP, PPP1R9A, RGS17, SNX12, SYNJ1, PPARD, EIF3G, SERPING1, SRI, PRKAR2A, TAF12, NCBP1, AURKA, YWHAE, SP1, PLA2G4A, AKR1B10, ADAR, MAOA, UROS, DLG1, COPG1, RAB26, UFM1, SUGT1, FGFR2, VPS29, RPA2, GTF2B, PBX1, MAPK14, DTYMK, CDK9, SORL1, GSTT2B, GEM, ZFAND3, LTBP1, OTUB2, POLR2G, A2M, FAF2, TERF2, MMP7, MAP2K2, EZR, ITGB1BP1, PKLR, FOXK2, F3, RBM4B, UFC1, MAPT, TGFBR1, HCK, CSF3R, EP300, FOLH1, SKI, NPPC, CTSF, GRB2, KLRC4, ARF5, RPS6KA5, ELK1, NUDT2, TREML1, LPA, DCTN1, PRPS1, MPO, XPA, CRAT, CAPZA1, BACE2, SF3B1, RNGTT, CXCL1, CDC14B, CX3CL1, MYSM1, NFKB1, WASL, TPI1, PNMT, MAST3, IDH1, VIL1, NME1-NME2, RBM23, RGS19, IVD, RAD23B, SPTB, RABIF, CNKSR1, CTSB, SOX9, PFN2, NUDT5, ARIH1, GSR, L3MBTL3, UBA2, EFCAB6, HADH, ETV6, CLIC4, RBFOX1, CAPN1, PNKP, SERPINE1, GEMIN6, IFT25, DECR1, CXADR, PTPRM, LRP1, CYP19A1, DPP4, SERPINF1, PSME1, EEA1, S100A13, CSH1, AFAP1L2, CYP2A7, MRPL17, EIF1, SLC9A1, DAG1, MTAP, MAP3K7, RAP2A, F2R, SLN, RARA, KIF5B, RBM38, ZNF593, MYL6B, DPP6, WIF1, RBCK1, HINT1, USP14, RHOC, CHURC1-FNTB, INS-IGF2, KLRD1, HBG2, BKGD, GZMB, DRAP1, LGALS1, PPCDC, H2AX, DDT, IFNB1, CEBPB, RFK, HNRNPD, PRKN, PDE1A, HSD17B1, ICAM2, DCLK1, SKAP1, UXS1, BMP7, RELA, BCL3, PIR, GGH, GALM, L3MBTL1, DIRAS2, ZFAND2B, NAGK, RANBP1, KMT2A, EPHA8, ALDH7A1, RALA, RABEP1, UBE2G2, G6PD, NEB, NHERF1, PKD1, SRC, GTF2A1, CRIP2, CSTB, SNUPN, RBPMS, HSP90AA1, MB, SEC14L2, RNF25, UBE2L3, ESRRG, HOXB13, ZNF483, ANXA2, LGALS4, PKIA, UCK2, HIBADH, FABP1, CTPS1, PLEC, RBP4, RIMS2, DYNLRB1, IMPDH2, IFNA2, ELK4, TP53, SIGLEC7, STK16, DCPS, RAB14, IRF3, KCNMB2, RALGDS, HSD17B10, CRYGC, HFE, SATB1, GPI, RADIL, EIF4G1, MPDZ, FHL1, UAP1, PNLIP, S100A10, FSCN1, EPOR, GSTO1, NRP1, SDCBP, CASK, SYAP1, UBTF, GAMT, NR1D1, PDE4C, SNRPC, GTF2H1, MBP, NT5C2, PARD6A, SH3BGRL3, PMM1, ERH, GNMT, TIMP1, RWDD2B, CDKN1B, AKR1C2, HNF1A, FABP3, RARG, RAD23A, ZFP36L2, CUX2, TSHZ3, BIRC2, TDG, SYK, ADCYAP1, UBE2K, CITED2, PTPN7, LYPLA1, FST, PRPF3, PYCR1, ESR1, PLAT, RAB2B, ROCK1, PUM1, TFDP2, ZNF462, SH2D1A, YBX1, LCK, FGF2, MMP9, LILRB1, F5, APBA1, NR1H3, CXCL2, PRDX6, RANBP2, GDF5, TNC, ITGAM, PRKCI, ERG, GSTM1, PGLYRP1, IGFBP1, ADH7, HS3ST1, GRIP2, TUB, ADA, PTHLH, S100A8, HDLBP, CALM2, SNN, BAG1, F11, MAPKAPK2, DAPK3, GTF2H2, DDX25, CHEK1, CTSG, CSNK2A1, PDK2, TYMP, UNG, TEK, RIMBP2, AXIN1, AOC3, AKT2, COL4A1, CTSH, GLTP, PTBP1, MNAT1, WDR5, BST1, SCML2, BMP2, PNP, SH3BGRL, SNX22, CNOT4, KRAS, CHD8, COL1A1, SERPIND1, EDF1, PCNA, OLR1, CD2AP, ERBB2, PTPRJ, MS4A1, PTPRO, GRN, PAK1, FGF8, HPN, NSMCE1, NQO1, BIRC7, SPINK5, GRM3, PAPSS2, CA4, THBD, PAX6, CDKN1A, ATP7B, ACO1, RALY, FGB, CASP6, KITLG, CNR1, AMD1, STAR, CNTFR, EPHX2, ZHX3, TSN, HIVEP1, GRHPR, CRP, PLG, SERPINA7, PGLYRP3, POR, TRIM9, KCND3, EIF4G3, PRPSAP1, MTMR2, VLDLR, HSD17B11, SKP2, FOXC2, RAB11A, VEGFA, PCMT1, HSD17B14, RAC3, LRBA, SOCS2, ERCC4, PDE3A, TRPV2, RFFL, SNRPA1, PDLIM1, MCAT, EMD, GGPS1, PPIH, TOP1, NSD3, SERPINC1, PABPC1, MALT1, ALDH18A1, AUH, RNH1, ARAF, OAT, ABO, HDGF, EEF1B2, CHKA, LIMS1, ITSN1, PLN, CCKBR, NCOA2, AKR1B1, TRNT1, CDK1, GZMH, RAB2A, NGLY1, NRG1, UPF3B, POLA1, AP2B1, MAGOH, HNRNPA2B1, F2, FKBP5, FKBP4, IL5, ACE2, ECI2, BDH2, HDAC8, PHF3, DUSP18, TXK, UBQLN2, C3, YWHAQ, CHI3L1, BCL2L1, PAPSS1, FECH, NDST1, STK10, GNAI1, PITPNA, SH3GL3, CHFR, NXF1, TPT1, TNFRSF13C, UBL3, QPCT, MYBPC3, RAN, RHEB, AGO1, AMY1C, SELL, CNN2, S100A3, AKR1A1, SLAMF6, ANTXR2, STS, EPS15, FCER1A, SRM, PPP2CA, KPNA2, EPS8L3, DOT1L, AVPR1A, ARF6, RBSN, ITGB6, DNAJB12, NEDD8, AVIL, CANT1, MTHFD1, TNFRSF1B, BLMH, AHSA1, CTSC, EIF2S1, PAFAH1B2, EGF, ZFP64, ELOC, GSTK1, SOX2, CDY1, CD38, ATF4, MAPK12, SELE, IL2RA, FTMT, BIN1, CRYZ, MMP2, PTPRD, RTN4R, GRK2, CDK4, PDCD11, CCL11, GM2A, PDE1C, GCDH, CRYBB1, CSNK1G3, GUSB, GSTM3, GFRA3, FYN, TERF1, CFTR, DHODH, EIF4B, CXCL10, ARHGEF6, SPAG7, PTPA, FGF4, CDYL, MDM4, ME2, CTDP1, P4HA1, TIMM9, USP15, UBE2Q2, METAP2, GART, NAMPT, F8, FCER2, PPM1A, EDA, APOD, GGA2, SMG7, NANS, PMM2, SDS, OCM, ARF1, RLN3, CDKN2C, CCNA2, ULBP3, IGF2BP2, RETN, CBR1, BMPR1A, AK4, UBE2J2, IL16, PTPN4, MOB1A, BAK1, UBE2W, RHOQ, TFF1, FXN, FDPS, RNF41, VTN, TCL1A, GPD1, AP1G1, CTAG1B, PTPN11
